Paper: PMC9095858
Gene lists read by software from the paper's tables and supplementary files (Rummagene). Names were converted to human gene symbols, whatever the organism studied; row order is not kept.

Column: fmolb-09-879875.nxml--Gene_symbol
Caption: (KCNK1, TRADD, ERLEC1, SLC30AS, ATP6AP2, ATP6VOA2, ATP6VOA1), and co-localization with two genes (ARSA, TYMP) **Table 1**  Gene-mania shows the TCIRG1 gene co-expression and shard domainMAN2C1INPPL1TRADDARPC1BTIMP1LSP1TYMPHLA-AMVPARSAPCSK7MAP3K11ATP6V0A4ATP6V0A2ATP6V0A1
Genes (15): ARPC1B, ARSA, ATP6V0A1, ATP6V0A2, ATP6V0A4, HLA-A, INPPL1, LSP1, MAN2C1, MAP3K11, MVP, PCSK7, TIMP1, TRADD, TYMP
